Paper: PMC10014585
Source: Rummagene, which extracts columns of genes from supplementary tables. Genes are given as human symbols even where the study used another organism, and not in the table's order.

Column: 41556_2023_1093_MOESM4_ESM.xlsx-Suppl_Table_1-Supplementary_Table_1_The_genes_are_associated_with_SMARCD3_in_MB_two-tailed_Spearman_s_rank_R_0_3_and_P_value_0_05
Caption: ontology (GO) analysis based on SMARCD3-associated genes using a MB transcriptomics dataset4 (Supplementary Table **1**)  Supplementary Table 1. Genes associated with SMARCD3 in MB. Genes that are positively correlated with SMARCD3 mRNA expression in MB (two-tailed Spearman’s rank R > 0.3 and P value < 0.05). Supplementary Table 2. Downregulated and upregulated DEGs after SMARCD3 KO. DEGs in MED8A cells with SMARCD3 KO vs WT (fourfold change; P < 0.05). Supplementary Table 3. Genes positively correlated with SMARCD3 levels during human cerebellum development (two-tailed Spearman’s rank correlation analysis). Supplementary Table 4. Clinical information on the ten patients with MB. Supplementary Table 5. sgRNA sequences targeting genes and CREs. Supplementary Table 6. Sequences of the primers used in RT–qPCR. Supplementary Table 7. Sequences of the genotyping primers. Primers were used to validate the successful excision of CREs. Supplementary Table 8. List of antibodies
Genes (713): AACS, ABCA7, ABCB8, ABCD1, ABCF1, ABCG4, ABL2, ACER3, ACHE, ACKR1, ACOX1, ACSL3, ACTR3C, ACVR1, ADCK5, ADCY1, ADCY9, AGBL4, AGRN, AHCYL2, AHDC1, AKAP5, AKAP8L, AKAP9, ALAD, ALDH5A1, AMIGO1, AMOTL2, ANKRD12, ANKRD40, ANKRD46, ANKRD54, ANO2, ANO8, AP1S2, AP4M1, AP5M1, APBB2, APLP1, AREL1, ARF3, ARHGAP28, ARHGAP39, ARHGEF11, ARL4D, ARL6, ARMC7, ARPP21, ART3, ASB8, ASH1L, ASS1, ATF7IP, ATP13A2, ATP1A3, ATP1B2, ATP2B3, ATP6V0B, ATP6V1B2, ATP6V1H, ATXN7, B3GAT1, B3GAT2, B4GALT2, B4GALT3, B4GALT6, B9D2, BACE1, BAHD1, BCL7B, BCL9, BICD1, BMF, BNC2, BRAF, BRI3BP, BRINP2, BRINP3, BRPF3, C12orf60, C14orf39, C1QTNF4, C1orf50, C1orf56, C2CD2L, C3, C3orf70, C5orf22, C6orf136, C7orf33, CA2, CA4, CABIN1, CABS1, CACFD1, CACNA1G, CACNA2D1, CACNB3, CACNG3, CADM2, CAMK2B, CAMSAP3, CASD1, CASKIN1, CBX1, CCDC24, CCDC97, CCND2, CDH24, CDH8, CDK18, CDK5, CDK5R2, CDKL5, CELF3, CELSR2, CENPW, CEP170B, CEP19, CEP350, CHD3, CHFR, CHGA, CHPF2, CHRNB2, CHST1, CITED1, CKB, CLIP4, CLPTM1L, CLTB, CLTC, CLTCL1, CNOT4, CNTN1, CNTNAP5, COG1, COL27A1, CORO2B, COX20, COX6B2, COXFA4L2, CPEB3, CPLX4, CPNE4, CRX, CRY1, CSRNP1, CSRNP3, CUL1, CXXC5, CYB5R1, CYP46A1, CYTH1, DAGLB, DALRD3, DCAF4L1, DCP1B, DENND11, DENND1B, DENND2A, DENND2C, DENND4B, DENND5B, DHRS13, DIRAS1, DIRAS2, DMC1, DMD, DNAJB2, DNAJB9, DNAJC5, DNMT3A, DOCK9, DOK6, DRAXIN, DSCAML1, DUSP3, DUSP7, DYRK4, EDEM3, EDIL3, EEF2K, EFCAB12, EFCAB6, EGLN3, EML5, ENAH, ENC1, ENGASE, ENO2, EOMES, EPHA6, EPHA8, EPHB6, EPS8, ERICH3, ESYT3, ETNK2, ETS2, ETV1, EVI5L, EVL, EXTL3, EYS, F5, FAM149A, FAM161B, FAM171A2, FAM194C, FAM227A, FANCE, FBRSL1, FBXO2, FBXO6, FCER2, FEZF2, FGD4, FGD5, FH, FIGN, FKBP4, FLRT1, FN3K, FOXG1, FOXK2, FRS3, FSTL5, FZD1, GABARAPL1, GABRA1, GABRA5, GABRB3, GABRG2, GALE, GALNT11, GARIN1B, GARIN2, GCLC, GCNT4, GDF11, GDPD5, GGA2, GGA3, GHR, GLRA1, GLT1D1, GNB3, GNL1, GON4L, GORASP1, GPD1L, GPER1, GPLD1, GPR139, GPR153, GPR155, GPR37, GPR83, GPR88, GRAMD1B, GRIA1, GRIK4, GRIP2, GRM1, GRM2, GRPR, GSG1, GTF2IRD1, GUCA1C, GUCY2D, HCFC2, HCN1, HCN2, HCN3, HDAC5, HDAC9, HDHD2, HDHD3, HEATR6, HEATR9, HECTD4, HELZ, HERC3, HIP1, HIPK2, HMGA1, HOMER1, HOOK1, HPCA, IFT22, IGDCC3, IL1RAPL2, IL22, IMPDH1, IMPG2, INHBB, INPP5J, IPCEF1, IPO13, IQCE, IRAK2, IRF2BPL, ISLR2, JAG2, JAZF1, JMJD6, JMY, JPH3, KANSL2, KAT7, KCNA5, KCNB2, KCNC4, KCNJ2, KCNN1, KCNN3, KCNQ5, KCTD21, KHDRBS2, KIF21B, KIF9, KIFC3, KLHL29, KMT2C, KPNA1, LDLRAD4, LEMD1, LEO1, LETM1, LETM2, LIMK1, LIN28B, LIN7B, LINGO2, LMNB1, LMTK1, LMTK2, LMX1A, LPCAT1, LRFN1, LRP11, LRP2, LRRC2, LRRC26, LRRC3, LRRC4, LRRC61, LRRC73, LRRTM4, LRTM2, LRWD1, LSM11, LYPD1, MACROD2, MAD2L1BP, MAD2L2, MAGI2, MAK, MAL2, MAOA, MAP10, MAP3K13, MAP3K9, MAP4K2, MAP7, MAPK11, MAPK13, MAPRE2, MAPRE3, MARCHF9, MARK1, MARK4, MAST1, MBOAT2, MCF2, MDGA2, MED13, MED13L, MED8, MEF2D, MFN2, MFSD11, MIB2, MIDN, MLIP, MLLT1, MLX, MMD, MMD2, MMP15, MOK, MON1A, MPP2, MPP3, MTNAP1, MUC16, MXRA7, MYCBP2, MYO18A, MYRIP, MYT1, MYT1L, NAPB, NCKAP5, NCOR2, NCS1, NDUFA5, NEB, NECAP1, NEFM, NEK4, NHERF2, NIM1K, NLK, NME9, NOL4L, NOS1AP, NOXRED1, NPHP4, NPR3, NPTX1, NR4A2, NRL, NRN1, NSF, NUDT3, NWD2, NXPH1, NXPH4, OLFM2, OR14A16, OR2AJ1, OR2K2, OR2L13, OR2T8, OR2W3, OSBPL6, OTX2, PACSIN1, PAIP1, PALMD, PANX2, PAPPA2, PAQR9, PARD6B, PARP6, PCBP4, PCDH10, PCLO, PDC, PDE6H, PDXK, PDZD2, PDZD7, PHC2, PHLDA1, PHLPP1, PI15, PI4KB, PIEZO1, PIK3CD, PIP4K2A, PIP4K2C, PIPOX, PKHD1, PKM, PLA2G4C, PLXNA2, PNMA3, PNPLA3, PNPLA8, PODXL, POLN, PPARG, PPFIA3, PPIL2, PPM1A, PPM1D, PPM1E, PPP1R12B, PPP1R13B, PPP2R2B, PPP2R5E, PPP5C, PPTC7, PRICKLE2, PRKAR2B, PRKG2, PRL, PRNP, PROKR2, PRSS12, PSD, PSMD14, PTBP2, PTGER2, PTMS, PTPRF, PTPRO, PTPRZ1, PXK, PYY, RAB3A, RABGAP1L, RABGGTA, RABIF, RALGPS2, RAP1GAP, RAPGEF3, RASAL2, RASGRF2, RBKS, RCAN1, RCVRN, REEP1, REL, REPS1, REV3L, RGL2, RGS6, RGS7, RHOT1, RIIAD1, RNF10, RNF157, RNF19B, RP1, RPGRIP1, RPP25, RPS6KL1, RREB1, RSPO3, RUNDC1, RXRG, SAMD3, SBK2, SCAP, SCMH1, SCN3B, SCN9A, SCRT2, SEC14L1, SEMA3A, SEMA3C, SEMA3E, SEMA4G, SEMA6C, SESN2, SETD1B, SEZ6, SFXN3, SGK1, SGSM2, SH2B2, SIK3, SIRT4, SLC17A7, SLC1A7, SLC22A23, SLC25A44, SLC25A48, SLC27A4, SLC29A4, SLC43A2, SLC45A3, SLC4A10, SLC6A17, SLC8A1, SLCO5A1, SLITRK3, SMAD7, SMAP1, SMAP2, SMARCD3, SMIM24, SMTN, SMURF1, SNX11, SOCS7, SORBS2, SPATA20, SPOCD1, SPRING1, SPRYD7, SPTBN2, SPTBN4, SRRM3, SRRM4, SSH1, SSX2IP, STAU2, STK40, STOM, STRIP1, STXBP5, SUMO3, SV2C, SVOP, SYCP1, SYN2, SYNJ1, SYT6, TAC1, TACR3, TANC2, TANGO6, TAOK3, TBC1D22B, TBC1D8, TBC1D9, TBKBP1, TBR1, TBX21, TDRD9, TECPR1, TECPR2, TENM4, TES, TESK2, TEX2, TGFB1, TGFB3, TGFBR3, TLE2, TLL1, TMEM132B, TMEM132E, TMEM201, TMEM244, TMEM38A, TMEM38B, TMEM63B, TMSB10, TMUB1, TNFAIP1, TNFRSF11A, TNIK, TNK2, TNNI1, TNRC6C, TOR3A, TP53I11, TP73, TPRN, TRAF3, TRAF3IP2, TRIM51, TRIM58, TRPC5, TRRAP, TSEN54, TSHZ1, TSHZ3, TSPEAR, TTC29, TTLL11, TTLL5, TTR, TTYH3, TULP1, UBE2H, UBN2, UGCG, UNC5D, UNCX, USH2A, USP2, USP30, USP32, USP35, USP49, VASH1, VASH2, VPS45, VTN, VWC2L, WARS1, WASF1, WASF3, WBP11, WDR7, WIPF3, WNT2B, XKR9, YWHAG, YY1AP1, ZBTB40, ZBTB7A, ZCCHC10, ZDHHC22, ZFHX4, ZIM2, ZNF154, ZNF214, ZNF281, ZNF316, ZNF318, ZNF398, ZNF433, ZNF440, ZNF462, ZNF534, ZNF540, ZNF569, ZNF583, ZNF609, ZNF672, ZNF687, ZNF703, ZNF746, ZSCAN12, ZSWIM3

Column: 41556_2023_1093_MOESM4_ESM.xlsx-Suppl_Table_2-Unnamed_1
Genes (106): ABLIM1, AGMO, APCDD1L, ARHGEF6, ARL2BP, ATP9A, BATF2, BCHE, BPIFB4, BRINP3, CACNG5, CALHM5, CAMK1D, CCDC102B, CCIN, CCL2, CD5, CDH19, CDH8, CGN, CHRM3, CLMP, COL12A1, COL3A1, COL5A2, CTCFL, CTDSPL, DAB1, DAPL1, DMD, DPT, EDNRB, EFNB2, ELOVL2, EPB41L4B, EPHA4, EXOC3L2, FEZ1, FHL2, FSTL5, FXYD5, GALNT16, GASK1B, GCH1, GCNT2, GRB14, GRIK3, HAPLN3, HPSE2, IGFBP2, ILDR2, INPP5J, ITGA5, ITGB2, JSRP1, KCNF1, KCNJ3, KCTD15, LGR6, LIPH, LOC101059915, LTBP1, MAP2, MAP3K15, MAP7D2, MAT1A, MATN2, MB21D2, MCF2L, ME1, MSX2, MTUS1, NEURL1, NHSL1, PDK3, PDZK1, PIP5K1B, PLCB1, POU3F2, POU5F1B, PRKAA2, PRUNE2, RBPMS2, RORB, SASH1, SCG2, SERPINA5, SGMS2, SHC3, SLC1A7, SLC22A16, SLC8A1, SLIT2, SMAGP, SPON1, SULF1, TFPI, TM7SF2, TRIM51, TRIM58, UTS2B, WAS, XAGE3, ZNF300, ZNF385C, ZNF98

Column: 41556_2023_1093_MOESM4_ESM.xlsx-Suppl_Table_5-Unnamed_1
Genes (10): CENPA, CSRNP3, DAB1, EZH2, FOXN3, NFIX, NR2F2, SMARCD3, TEF, ZFHX4

Column: 41556_2023_1093_MOESM4_ESM.xlsx-Suppl_Table_6-Supplementary_Table_6_Sequences_of_the_primers_used_in_qRT-PCR
Genes (14): CENPA, CSRNP3, DAB1, EZH2, FOXN3, LRP8, NFIX, NR2F2, RELN, RPL39, SMARCD3, TEF, VLDLR, ZFHX4
